Source: Rummagene, which extracts columns of genes from supplementary tables. Genes are given as human symbols even where the study used another organism, and not in the table's order.

Genes (5): PKP2 KCNH2 RYR2 KCNQ1 SCN5A
Column: 12265_2012_9401_MOESM1_ESM.docx-0-Gene
Caption: using one or other approach (PCR-LR n = 12, Hyb-SR n = 3) (Table **S1**)  Electronic supplementary material (DOCX 326 kb)

Genes (17): CACNA1C DSP AKAP9 CACNB2 DSG2 ABCC8 GINS3 ADRB2 ADRA2B ATP1B1 DPP6 ABCC9 CASQ2 CAV3 ANK2 DSC2 F7
Column: 12265_2012_9401_MOESM1_ESM.docx-1-Gene
Caption: using one or other approach (PCR-LR n = 12, Hyb-SR n = 3) (Table **S1**)  Electronic supplementary material (DOCX 326 kb)

Genes (17): KCNE1 KCNQ1 NDRG4 NOS1AP GPD1L KCNJ2 KCNE3 KCNQ2 JUP KCNE2 KCNJ11 LIPC PKP2 KCNH2 KCNJ8 LITAF IL18
Column: 12265_2012_9401_MOESM1_ESM.docx-1-Gene_1
Caption: using one or other approach (PCR-LR n = 12, Hyb-SR n = 3) (Table **S1**)  Electronic supplementary material (DOCX 326 kb)

Genes (15): SCN1B SNTA1 TGFB3 SERPINE1 SCN4B TMEM43 TNNC1 SELP PLN RANGRF SCN5A RYR2 RNF207 TNNI3 TNNT2
Column: 12265_2012_9401_MOESM1_ESM.docx-1-Gene_2
Caption: using one or other approach (PCR-LR n = 12, Hyb-SR n = 3) (Table **S1**)  Electronic supplementary material (DOCX 326 kb)

Genes (5): KCNE2 KCNH2 KCNE1 KCNQ1 SCN5A
Column: 12265_2012_Article_9401.nxml--Gene
Caption: sequenced to sufficient depth to confidently identify variants were similar for both approaches (Table **2**)  Percentage of bases covered sufficiently for variant calling by gene, for each assay (median across samples). For Hyb-SR, results are shown from a low multiplex run with high sequencing depth, approximating to optimal performance for this assay. The PCR-LR run was relatively under-sequenced, so increased sequencing depth was simulated by pooling reads from many samples. PCR-LR would yield better coverage with increased sequencing depth (e.g., fewer multiplexed samples)LQT1LQT2LQT3LQT5LQT6CPVT

Paper: PMC3546298
